Paper: PMC13711241
Gene lists read by software from the paper's tables and supplementary files (Rummagene). Names were converted to human gene symbols, whatever the organism studied; row order is not kept.

Column: v1.xml-Table_1-Target
Genes (10): AKT1, ATG5, ATG7, CCL2, CCL3, CCL5, CCR5, GAPDH, GLS, MAP1LC3A
